Source: Rummagene, which extracts columns of genes from supplementary tables. Genes are given as human symbols even where the study used another organism, and not in the table's order.

Genes (12): MITF HDC CD53 IL15 CD164 SOCS3 SOCS1 TFRC IL10 STAT1 IL6 PSG5
Column: v1.xml-Table_I-Unnamed_0

Paper: PMC2976849
